Paper: PMC2911917
Gene lists read by software from the paper's tables and supplementary files (Rummagene). Names were converted to human gene symbols, whatever the organism studied; row order is not kept.

Column: ar3061.nxml--PBMC_subpopulation
Genes (5): CD19 CD34 NCAM1 FUT4 CD8A

Column: ar3061.nxml--Cell_type
Genes (9): CD14 CD34 NRP1 CD8A CD33 CD4 CD19 TFRC NCAM1
